Paper: PMC3887546
Gene lists read by software from the paper's tables and supplementary files (Rummagene). Names were converted to human gene symbols, whatever the organism studied; row order is not kept.

Column: v1.xml-Table_4-Causative_Mutation_By_Gene
Genes (8): CDH23, MYH14, MYO15A, MYO7A, SLC26A4, STRC, TECTA, WFS1
